Paper: PMC12549007
Gene lists read by software from the paper's tables and supplementary files (Rummagene). Names were converted to human gene symbols, whatever the organism studied; row order is not kept.

Column: NIHMS2115344-supplement-Supplementary_Table.xlsx-SuppTable3-Supplemental_Table_3_Differentially_expressed_genes_across_cell_types_N_308
Genes (304): ABRACL, ACSL1, ADM, AGFG1, ALDH2, ALOX5AP, ANXA5, APLP2, APOBEC3A, AREG, ARHGAP24, ARL4A, ARL4C, ARL6IP5, ARPC5, ASGR2, ATF3, ATP2B1, ATP5PD, ATP6V0E1, B2M, BCL2A1, BHLHE40, BLOC1S1, BSG, BTG2, C1QA, C1orf162, C5AR1, CALHM6, CALM3, CAPZB, CARD16, CCL3, CCL3L1, CD14, CD2, CD300A, CD300C, CD300E, CD36, CD48, CD52, CD53, CD63, CD69, CD74, CD83, CD8A, CDA, CDC42SE2, CDK2AP2, CDKN1A, CHMP1B, CKB, CLEC2D, CNIH4, COLGALT1, CORO1B, COTL1, COX6C, CREM, CSRNP1, CST7, CTSB, CTSC, CTSD, CTSL, CX3CR1, CXCL16, CYBB, CYCS, DAPK1, DBI, DDIT4, DDX21, DDX3X, DDX5, DNAJA1, DUSP1, DUSP2, EIF3E, EIF5, EPSTI1, ETS2, FBP1, FCER1G, FCGR1A, FKBP5, FOLR3, FOS, FOSB, FPR1, FXYD5, FYB1, GABARAPL1, GADD45B, GASK1B, GBP5, GCA, GIMAP1, GIMAP4, GIMAP5, GIMAP7, GLUL, GNAS, GNG10, GNG5, GNLY, GRINA, GSTK1, GZMA, GZMB, GZMH, H2AJ, HCK, HCST, HLA-A, HLA-DPA1, HLA-DPB1, HLA-DQB1, HLA-DRA, HLA-DRB1, HLA-F, HMGB2, HMOX1, HRH2, HSBP1, ID2, IDI1, IER2, IER3, IER5, IFI6, IFITM1, IFITM2, IFITM3, IFNGR2, IFRD1, IGFLR1, IGSF6, IKZF1, IL10RB, IL2RG, IL32, IL7R, IQGAP1, IRF1, ISCU, ISG20, ITGB1, JMJD6, JPT1, JUN, JUNB, JUND, KDM6B, KLF3, KLF6, KLRC2, KLRC4, KLRD1, KLRG1, KRAS, LDHA, LGALS1, LGALS2, LGALS9, LILRA1, LILRA2, LILRA5, LILRA6, LILRB1, LILRB2, LILRB4, LMNA, LRP1, LRPAP1, LSM6, LSP1, LTA4H, LTB, LUC7L3, LY6E, MAFB, MAFF, MCEMP1, METTL9, MIDN, MRPL20, MS4A4A, MS4A7, MT2A, MYC, MYL12A, NAAA, NCF1, NDUFA12, NOP10, NR4A1, NR4A2, NXT1, ODC1, PDCD4, PECAM1, PGAM1, PGD, PHACTR1, PHC2, PILRA, PIM1, PIM2, PLAC8, PLBD1, PLCG2, PLK3, PLP2, PLSCR1, PMAIP1, PPDPF, PPIB, PPIF, PPP1R15A, PPP2R5C, PRDM1, PRDX3, PRF1, PRR13, PSAP, PSMA5, PSMB10, PSMB9, PSME2, PTGER2, RAB10, RAB31, RAC2, RASGEF1B, RBM38, REL, RETN, RGCC, RHOG, RIPOR2, RNASE2, RNF125, RNF141, RNF149, S100A11, S100A8, SAMHD1, SAMSN1, SAT1, SCP2, SDF4, SEC11C, SEC61B, SELL, SELPLG, SERPINB1, SERTAD1, SH2D1B, SH2D2A, SH3BP5, SIRAL2, SLA, SMAD7, SMPDL3A, SOCS3, SPCS3, SRGN, STAB1, STAT1, STXBP2, SYNGR2, SYTL3, TAMALIN, TAP1, TAPBP, TBXAS1, TCL1A, TIMP1, TIPARP, TMBIM6, TMEM167A, TMEM50A, TMSB4X, TNFSF13, TRADD, TRAF3IP3, TRAPPC1, TUBB4B, TXN, UBE2L6, UBE2S, UCP2, VAMP5, VAMP8, VCAN, VNN2, WAS, YPEL5, ZBTB1, ZNF331

Column: NIHMS2115344-supplement-Supplementary_Table.xlsx-SuppTable4-Supplemental_Table_4_Most_diverse_genes_across_pseudotime_N_87
Genes (82): AREG, ARID5B, ARL4A, ARL4C, ATF3, BTG2, C3AR1, CD83, CEACAM4, CHMP1B, CLU, CRIP3, CSRNP1, CXCL8, DDIT4, DDX3Y, DSC2, DUSP2, EIF1AY, FCGR1A, FCN1, FKBP5, FLT3, FOSB, GABARAPL1, GADD45B, GM2A, HES4, IER3, IER5, IFI6, IFITM2, IFITM3, IL1R2, JMY, LILRA5, LILRA6, LILRB1, LILRB4, LMNA, LTA4H, MAFF, MS4A4A, MT2A, NAPSA, NKG7, NR4A2, NR4A3, NRARP, OLR1, OSM, OTUD1, PHACTR1, PHLDA2, PLAC8, PLD4, PLK2, PMAIP1, PPDPF, PPIF, PTGER4, RASGEF1B, RGS1, RRAD, S100A8, S100A9, SAP30, SGK1, SKI, SKIL, SMAD7, ST14, TAGAP, TAMALIN, TCN2, TIMP1, TIPARP, TPST1, TSPYL2, VAMP5, VEGFA, ZNF331
